Source: Rummagene, which extracts columns of genes from supplementary tables. Genes are given as human symbols even where the study used another organism, and not in the table's order.

Genes (12): TREM2, CHMP2B, MAPT, UBQLN2, OPTN, GRN, ANG, TBK1, TARDBP, ATXN2, VCP, C9orf72
Column: v1.xml-Table_1-symbol

Genes (6): ANK3, SYNE1, TENM4, TRANK1, NCAN, CACNA1C
Column: v1.xml-Table_2-symbol

Paper: PMC6994228
